Gene lists read by software from the paper's tables and supplementary files (Rummagene). Names were converted to human gene symbols, whatever the organism studied; row order is not kept.

Genes (6): MT-ATP6, MT-CO2, MT-CO3, MT-CYB, MT-ND1, MT-ND2
Column: 2040-2392-4-2-S1.pdf-4-ND2
Caption: AU groups. Demographic and clinical data from these groups are presented in Additional file **1**  Additional file 1Additional material for this study has been provided under Additional documentation. This file includes all demographics of subjects utilized in this study, sequence variants data and associated references  Click here for file

Paper: PMC3570390
